Paper: PMC4031425
Gene lists read by software from the paper's tables and supplementary files (Rummagene). Names were converted to human gene symbols, whatever the organism studied; row order is not kept.

Column: 40291_2014_Article_87.pdf-1-Table_2_Genome-wide_association_studies_implicating_vitamin_D_metabolism_genes
Genes (8): GC, VDR, CYP2R1, CYP27B1, CYP24A1, LRP2, DHCR7, CUBN
